Source: Rummagene, which extracts columns of genes from supplementary tables. Genes are given as human symbols even where the study used another organism, and not in the table's order.

Genes (2309): DIP2C TRIQK NAV2 SKP1 UBE3A ACSS3 GRK5 GNG11 TAF3 GAB1 FAF1 APOD CYTH3 SSH1 CCNI RABGEF1 POM121 IBTK HERC3 SLC38A11 EVI5 NCOA2 DDX17 SMCHD1 PPP2R2B CPT1A KIAA1671 ASB3 RARB SCLT1 ZIC1 FBXL5 OCIAD1 SOBP PDSS2 TUT4 RIN2 DYNC1I1 CTBP2 PPP6R2 CEBPD RUFY3 MAPK14 UBN2 FBLN1 PRXL2A MYSM1 CAMKMT ZNF254 ANKRD44 MRTFB BCL6 ARHGAP29 HDLBP REV1 RNF38 LYST PALM2AKAP2 NDRG2 PCCA PON2 NUMA1 LAMC3 SELENOP SOS2 HERC2 NUP58 ASXL1 CDC73 PPM1H MIA3 ATF7 KCMF1 NCOA3 PITPNB ZZZ3 FAR1 DDX39B ATP6V1H VPS50 GABBR1 ZRANB2 GATAD2B GLUD1 MAGI2 ANAPC5 RABEP1 SRP14 JAZF1 RPL21 KATNBL1 SESN1 ANO10 DHX15 CSTPP1 NASP DLG2 LIMS1 PMEPA1 H3-3A MAP4K3 ZFYVE9 TNRC6A SMAP1 KHDRBS1 ZNF532 PPP1CB CPE GLG1 STK38 SNX9 ZBTB38 CTNNB1 DDX10 UPF2 RADIL TBC1D23 GHR FERMT2 CEP112 GUCY1B1 DAB1 CELF1 CCDC50 EGLN1 TMF1 ATXN2 SSBP3 CCNT2 COMMD10 SSBP2 SARAF ZNF451 SNX6 NFASC CD81 CXXC5 GRK3 PIK3C2A NSD3 PRPF40A PSAP PRKCA SGIP1 HBP1 KCTD9 TCF7L2 KIAA1755 ARNT FXYD6 TCF25 POLK GOLIM4 CHCHD3 ROCK1 LSM14A MXI1 MAP3K20 PKN2 PDGFRB ACTG1 FOCAD PAFAH1B1 EBF1 SERP1 TBC1D19 DYNC2H1 LRBA RCAN2 CTNNA1 SEPTIN9 TMEM50B NECTIN3 TAF1D RNLS ANKS1A FGD4 RPLP1 RBFOX2 ALCAM PLOD1 DENND5A CALM1 PRDM2 LARP1 DAAM1 MGA HGSNAT NR1D2 ZC3H13 MIER1 SPARCL1 CAMK2D UBE4B KLF7 SNX29 ATP9A SRSF10 TBX15 INPP4B COBLL1 SPIRE1 SF1 KSR1 NR3C2 RNF144A RABGAP1 RNF13 ATP6V0A1 MTMR3 IGF2R SMARCA2 TCP10L WAC ITGA11 RNPC3 ANKRD28 RBM26 ATP5F1E AOPEP UBXN4 FCHO2 CRTC3 USP53 DYNC1H1 PHLDB1 PPIG UBE2D3 INPP4A STXBP5 SEC14L1 SETD2 COA1 WDFY2 ATP2B4 SAT1 PRRC2C NRP2 SKIC3 CLMN ABCA5 MICU3 MYO9A YTHDC2 CACNA2D3 USP47 RPL13A AHCTF1 CTDSPL NFIC DNAJC13 DNAJC15 RAP1A PTPRS NKTR NCOA6 CAPRIN1 LPL RASAL2 GLIS3 EPB41L5 MED12L ATR PRKCB ROBO1 WDR26 ELL2 MAPKAP1 XPO7 ZNF407 CCSER2 LDLRAD4 UBE2D2 TAF15 FAM193A PJA2 NUCKS1 RANBP3L TLK2 PHIP CAB39 SNX2 SAFB HERC1 CPEB4 FUT8 CNN3 APLP2 LARP4B FOXK2 PKIG NHLRC2 UBR4 ZNRF3 ZFAND5 PGAP1 SNX1 ZCCHC24 PLD3 GTF2I ARID1B STX18 ATF6 TP53BP1 BCKDHB FXR1 OPHN1 DNAJC7 PTGDS CHPT1 SNX25 MGAT5 PTGES3 ATP11A PITPNM2 AFF4 ARB2A MTMR2 LAMA2 ZNF423 ADGRF5 PCSK5 RPS6KA3 BRAF GOLGA8A CAPN7 ZBTB1 GRAMD2B NDFIP1 GLI3 PPP4R2 ARHGAP5 PCBP3 KAT6A MYO10 ASCC3 LATS2 CLTC RPS7 EPS8 CLIP2 RSBN1L SFSWAP CTDSPL2 ZBTB20 CHN1 RPL13 MAGI1 EPN2 USP9Y HOOK3 DAAM2 UIMC1 HNRNPA2B1 CYSTM1 CALD1 RPS14 FKBP5 OSBPL1A OAF PAN3 SESTD1 ERICH1 DMXL2 APOLD1 TASOR LUZP1 CNTN1 SP3 RPL17 TNRC6B STAT3 SRRM2 YTHDF3 HEY2 SLC30A9 SMARCA5 CTTN CYP20A1 SNX3 RNF24 DYNC1I2 KANTR MAPK10 SCARB1 TIAL1 HUWE1 RSRC1 ANKRD12 MRC2 MAML2 CALCOCO2 TCEA1 ADGRB3 THRAP3 SRPX2 PARD3 MLLT10 RPS6KA2 REV3L PTK2 SNRNP70 TANC2 UBL3 NXN CTDSP2 STAU2 CD46 CTNND1 LGALS1 CORO2B KDM6A RTN1 NPTN DCN MLH3 UBE2E3 INTS6 CHST15 USP3 RBMS1 NTRK2 PSPC1 CDC42BPB ZNF516 DECR1 ZFHX3 RASGRF2 TRMT11 DUSP16 CABIN1 ADD3 RAB7A SCD5 PPP2R5A RHOB MT-CO1 MED27 ARGLU1 GRM3 CIRBP FNBP4 RBM39 B2M MBTD1 KMT2E ZBTB35 MAN1A2 GNG12 ISYNA1 PHLPP1 RCSD1 PICALM ZCCHC7 RPRD2 WDR20 UBR3 PTPN13 SLC6A13 ZNF654 CAMK2G ZNF638 QKI ANKRD11 PWWP2A TPCN1 MON2 FAM219A VOPP1 COMMD1 PEBP1 SPPL2A GPC5 NLGN1 ARID4B EPS15L1 UBA6 CREBBP TBCA CEP95 CDK14 LSAMP LUC7L HSPH1 ORC4 RUNX1T1 TSPAN5 CLK1 AMOTL1 MPDZ STIM2 ADCY3 EPC1 CADPS2 USP33 PPP3R1 MIGA1 CYP4V2 NEK7 KLF12 EVA1C TNRC18 KANK2 CHD4 GRID1 OTUD7A DISC1 PDE8A PIAS2 ST13 GUCY1A2 GSN USP22 KIRREL1 STX7 RNF216 PHF14 CPPED1 LUC7L3 TLN2 KIF1B PLCB1 DNAJB6 XRN2 EDNRA ZNF708 ELF1 POU6F2 ARHGEF7 SGPL1 SUCLG2 IGFBP7 PWWP3A CFH SRPK2 UST PRP4K SPTBN1 ADAM10 CDYL ATAD1 YAF2 ACACA PEAR1 VMP1 GBF1 PSMD1 HNRNPR RAD51B ABCA1 NCOR2 ZSWIM6 PALD1 TBC1D1 SFMBT2 IQSEC1 LTBP1 BTRC USP8 SFPQ SIPA1L1 DNAJC3 PDLIM5 KPNA1 SCAF4 FOXP1 OGA SLC60A2 CD63 PTMS ACTN4 DDX46 SPTAN1 ERP44 FRYL ST7L RECK WASL PARP8 FTH1 AEBP2 PRRC2B ATP9B MT-ATP6 RUSC2 PACS1 IPO11 XRRA1 SETX ANKIB1 THRB SLC20A2 HNRNPDL ARMH3 CLIC4 TSPAN7 ERGIC1 ZNF83 RAPGEF2 PAXBP1 RASSF8 SREK1 DENND6A CCDC91 PBX1 CCNH NUP98 OLA1 ARAP2 INSR ACAP2 ZMYM2 SH3RF1 APC CBLB MOB3B C2CD2 ACTB CYFIP1 SGMS1 DDR2 TCAF1 NOVA1 NCOA7 XRCC5 NDUFS1 SMG6 ABLIM1 SNRK RNF111 DCAF10 TMTC1 PLXDC1 TOM1L2 DTNB ITPRID2 NOTCH2 RHOJ TIMP3 HLF COXFA4L2 IDS P2RY14 UACA CLCN3 ROCK2 AHCYL1 ABHD2 ENTREP2 APP ARHGAP26 HMBOX1 GON4L WAPL SVIL FAM13A USO1 ITGB1 CLIP1 MAGED1 ATP13A3 RPL15 MAP3K7 PTPN4 DISP1 WDR27 ARHGAP10 ROR1 POGZ PLEKHA5 CCDC3 ABI1 MSN RFX3 USP9X TRPC4 BBX ERC1 NSRP1 WRN KCNB1 FAM120A PTPRG RBM17 MTR PHKB PLPP1 NAP1L1 MICAL3 SPRED1 RNF130 ASPH ERI3 PID1 FOXJ3 LRRC8C DOCK4 KDM5A ZEB1 TBX18 GPBP1L1 ADGRL2 DNMBP EXOC6B TECR NBEAL1 CLINT1 AGAP1 RSU1 SHPRH PHACTR4 RNF217 AUH BRWD1 PNN TBC1D22A TOP1 FILIP1L USP48 UBXN2A CERS6 ACTR2 PRKCE PSEN1 CREB1 RAB6A MEF2A NR6A1 SORBS3 YEATS2 DDX5 CREBRF CSTF3 RBPMS CDC42EP4 PPP2R5C DPP10 JUND TTLL5 EIF2AK2 PSIP1 PDE8B GOLM2 SLC38A2 CDK8 TPP2 TARS3 PPFIBP1 SDCCAG8 EIF4G2 HDAC4 CAMTA1 VPS13C AMBRA1 RTN4 EEA1 KLHL5 ASTN2 TACC1 ZNF652 RPS6KC1 FMNL2 DMD RPS24 AFF1 BGN CHD9 NPHP3 RBMX RHOT1 HERPUD2 RAPGEF5 CNTN4 PPA2 UBR5 WDR7 ZHX1 ZMYND8 AKAP13 SMAD5 CNNM2 ZDHHC20 NFE2L2 ACACB ZKSCAN1 CHD1 CYRIA CAPZA1 RNF145 WSB1 APBA1 PRRX1 HNRNPH1 TMEM131 MDM4 SBF2 SON WDR41 TAX1BP1 CAPZB TNRC6C KIF13B TRIM33 MFGE8 MED13L ADAMTS10 RIF1 ZBTB16 SLC2A12 ZHX3 CACHD1 NKD1 DHRSX SEPTIN2 NR2F1 ZFPM2 HSP90AA1 RAB3GAP2 ZNF721 CASK ITFG1 ALDH7A1 SMAD4 GCC2 MTCH1 RUNX2 VWA8 ZNF680 PELI2 GFPT1 LYPLAL1 N4BP2L2 LRCH1 NAALADL2 TUT7 CENPC RB1 MT-ND4L SEC63 PKNOX2 ARL8B ECE1 STK3 USP32 CDC42BPA LDB2 FAM135A CLU ZNF148 PARD3B LRIG1 RAD50 CCDC144A HIVEP2 FNIP2 RBL2 TBL1XR1 ANKRD13C TTC21B RPLP2 FAM120B GAB2 TDRP XRN1 MSH3 CREB3L2 WWC2 HNRNPD MYOF PTPN1 SMAD2 FGFR1OP2 NRIP1 ARHGAP17 RDX NCK2 KAT2B UGGT2 AFG2A RNF213 PPP2CB PLSCR4 PLD1 PIP5K1A PDE1C FBXL20 SLCO3A1 PCBP2 BLCAP FBXO42 SLC1A3 NCALD PAPSS2 UNC13B EIF4EBP2 TTN PAPOLA UTRN SAMTOR KLHL23 SMG7 ZNF438 ST3GAL3 GPD2 BICD1 MAP3K2 FRY DCAF5 EP300 WASHC4 NBL1 ENOX1 LARGE1 KIAA0825 ANKRD17 MAOA ITPR2 ARMH4 ZDHHC14 STRN CDC42SE2 C1S AP2A2 CPSF6 WIPF1 SEC31A WWOX KMT2A CHIC1 MORF4L2 SYNPO2 RICTOR ZNF618 NUFIP2 CSNK1G1 CERT1 ZC3H14 LCORL TRAPPC9 PHC2 ZNF207 MAPK1 EHMT1 NR2C2 TAOK1 UBE2W ITPR1 WNK1 SLMAP ADIPOR2 ABI2 AKT3 COG5 FAM110B YWHAB SEC23A INF2 DSTN DLC1 TRA2B PHF3 TENM4 UNC5C MECP2 IFITM3 MSRB3 MAPK8 ACBD6 SCAPER SPRED2 NCKAP1 UTY PLCE1 DEK TMEM135 KIF5B PTAR1 IMMP2L SHOC2 SLC12A7 NEK1 SMURF1 TRPC4AP STK24 BRWD3 BNIP3L TBCD TAOK3 LIMA1 MORF4L1 TTBK2 ATP1B3 ARFGEF1 PPIP5K2 CDC42 GNAQ DOCK6 CPD PSD3 AK3 RAD9A MAP2 EIF4G3 CWF19L2 WLS AGO3 TANC1 XIAP UBE2B KRCC1 NFIB MDM2 HECTD4 ERBIN LCOR NDUFS4 ZNF644 SLC30A10 NBDY HECTD1 IREB2 RIPOR3 DNAJB14 ADARB2 CEP192 EEF1A1 JAK1 ARMC8 CRIM1 URI1 MICU1 RBPJ BTG1 IFNAR1 YAP1 ZNF718 EPB41L3 SLC12A2 KIDINS220 MERTK GPATCH8 NAV3 PKD2 LRP1B LONRF1 FAU TM9SF2 ANKH MYO5A RPL3 SEC24B SENP6 KAT6B CPEB3 CYB5R3 BMPR2 ATF7IP SF3B1 CD9 PTPN9 PRKD1 ZBTB44 PLCB4 SLC25A12 ETNK1 ZFC3H1 LAMA4 ASH1L PRICKLE1 PLOD2 ABCC9 NUBPL TSTD3P IQGAP1 LIMCH1 UBE2H PTH1R KLHL29 ITPKB PTBP3 RALY ITCH PTPRK RBM5 PDCD6IP LDLRAD3 DENND3 DDX24 NAPG SCAF11 PHACTR2 SORBS1 GMDS COL4A5 DOCK1 CMSS1 DGKH CAMK1D SETD5 SLC10A7 VIM WDR59 ARL15 ANKRD36C FAM13B SCAF8 ELOVL5 TRAK1 MAP3K5 UQCC1 PLA2R1 PCGF5 EXOC5 PPP4R1 UBR1 NDUFAF2 GLUL BSG PLCL1 FBXL7 BCL2L1 HNRNPK BDP1 MSI2 TMEM245 USP14 SLF2 PLEKHG1 MYO1D ARID4A PI4KA LAMC1 MTREX ITIH5 PRKN PDE5A DCP1A CCDC93 CCNY TIAM2 MBD5 C2CD5 SIL1 ZNF280D TEAD1 PTPN11 ETV6 KIAA0232 APPL1 UBE2E2 DNM2 TERF2IP BCAS3 ANKRD26 XPR1 MGST3 GPM6A MAP1B CC2D2A DSE AKAP8L CNOT6L CAST RBBP4 IRF2BP2 STARD13 CHD7 EXT1 DOCK7 MPZL1 FNBP1 KMT2C TRAPPC12 SMARCA1 SPECC1L PLEKHG3 MT-ND4 PRKRIP1 EFR3A ADK ACIN1 CTIF PHLDB2 DNMT3A NIN HIBCH NCOR1 KMT5B CBL KLC1 PPFIA1 MACO1 RBBP6 CPNE8 UBC NACA MARCHF7 ADAM17 PTBP2 P4HA1 AGTPBP1 PPP2R2D JAM3 FNDC3A RHOA ADGRL3 CPM RAP1B PAK2 MARK3 WDPCP KDM4C OTUD7B HIF1A SLC16A12 MIPOL1 YY1 CHIC2 CACNB2 CEP170 RPS15 ALMS1 USP54 ZFAND3 DOCK10 SBNO1 DNAJC10 ANTXR1 RABGAP1L PRKACB DPP8 AGO2 AASS MAN1A1 CDKAL1 SAMD4A SLK ARNT2 ACTR3 TRAPPC10 BMP6 SYNE2 EPB41L4A LPGAT1 DNM3 RALGAPA2 HNRNPA3 CSNK1A1 CCDC92 CPEB2 PRICKLE2 SEM1 DPYSL2 STRN3 GPER1 TLN1 SH3BGRL SHISA6 CAPS2 UBE3C ILRUN NID1 PPP2R1B DNM1L ZNF385B GSK3B TMEM165 CYSLTR2 AKAP9 FYN EXOC6 PHC3 CFLAR DRC8 RPL37A ATL2 GAREM1 HIPK2 RSRC2 PREX2 PLXDC2 RFC1 GALNT2 IFT88 SYNE1 AFF3 SPATS2L NPEPPS FRS2 FBXW4 RAB28 PPIL4 NHSL1 NPAS2 CUL5 RBM25 NFKBIA GRM8 CELF2 RAC1 ANTXR2 RBMS3 SRSF7 TM9SF3 TBC1D32 RNF19A NBAS ARRB1 SNTB1 TCF12 FAM222B CHD2 CANX TRAPPC8 FUS VSTM4 PPP1R12B ERCC6L2 TNPO1 DENND1A KRIT1 PDXDC1 ASAP1 NADK2 NDUFA10 REEP5 JARID2 TASP1 DMTF1 NEO1 SH3D19 YTHDC1 CBFB RAB11A SMARCC1 PPP3CB MBNL1 OSBPL8 LRRFIP1 RPL41 SNX13 NUAK1 GJC1 NAV1 HIGD1B ZNF518A RPL35 SLC22A23 MYH9 ECM2 BIRC6 HMGN3 ZNF704 ZNF37A PHF20 USP6NL GOLGA4 CFDP1 ABCD3 PAG1 TRA2A RGL1 ATP2A2 VTI1A ATOSA GGNBP2 LIN7A TNIK UBE2G2 EHBP1 FBXO11 COL6A1 COL4A3 DENND2B ARHGAP21 KCNE4 PPP1R9A MACF1 U2SURP NSD1 MGLL CCPG1 DENND5B AP2B1 SLC5A3 ZFP36L1 HERPUD1 SND1 SMAD3 SPIDR CCDC88A RPS28 PFKFB3 EZH1 DCUN1D4 SGK3 EIF4A2 BAZ2B MAPRE2 FHIT SASH1 NAP1L4 SERINC3 RARS2 SEMA5A SUZ12 MCPH1 GGT5 EXOC1 ZBTB46 RAB11FIP2 ZFAND6 DST BAZ1B EIF3A THADA RAB10 CDC27 CPED1 FOXO3 AFDN KIF16B PPM1A MRPS5 TTC3 PER3 MYCBP2 ELMO1 CTNNBL1 CEP290 SERPINB6 SECISBP2L RB1CC1 JAK2 VPS41 CSPP1 BOD1L1 SECISBP2 FLNA FRMD4A RERE RAPGEF6 IWS1 PMP22 FBXW8 TMOD3 USP34 DOCK5 PTPN12 JMJD1C ZCCHC2 TPT1 REEP3 ADGRD1 SLC38A6 VEZT ACSL4 AGRN VPS13B EPS15 MGMT DYM MAP2K4 BCL2L13 PDE4B DYNC1LI2 SEPTIN11 ANAPC16 LRCH2 TTLL7 LONP2 DPYD METTL15 RASA2 KPNB1 STAG2 PTPRM NEGR1 ARID2 EPB41L2 MBD2 KLF9 CDK17 AAK1 SPOP ATAD2B PIKFYVE TMEM117 RAD23B CDS2 COL4A1 ATP2C1 PEAK1 NUDCD3 FBH1 KLHDC1 C11orf96 FARS2 SELENOW HIPK3 PLS3 ATP10D FBXW11 BLTP1 CCDC7 RPL6 LATS1 CHD6 PCMTD2 NFIA AKAP7 SLC7A11 TTC19 AUTS2 GPATCH2L PPP4R3B RASA1 BICC1 ARHGAP12 SEPTIN7 CYBRD1 CRADD TASOR2 RPS27 BRD10 COL1A2 RCOR3 ARHGAP35 KANSL1L SERBP1 UVRAG PPP3CC MPHOSPH8 TULP4 SENP7 USP24 XPO4 SORT1 NCAM2 GABPB2 RPL37 PRKAG2 ADAR AP3B1 NTM PCDH9 SH3GLB1 FOXD1 LZTS1 CCDC102B ANKHD1 LCLAT1 ETS1 SP100 HBS1L FRMD3 VPS35L RHOQ EIF1 TRIB2 SLC25A27 MAP4K5 SYTL4 ICE1 SNX14 IL6ST TM2D1 WWP1 PPP2R2A PIBF1 PARG GNA12 SLAIN2 KPNA4 RAB2A TRIM44 INO80D CD59 SYNM CTTNBP2 SCFD1 LNPEP RLF R3HDM2 NR3C1 LHFPL6 SQSTM1 SDK1 PSME4 CENPP ADIRF VAPA MYL6 CCNL2 PLPP3 SLC25A13 VPS8 ATP11B PIK3C3 POU2F1 ARHGEF17 CBFA2T2 APPBP2 ZXDC BRD4 CUL3 ITGB1BP1 MTUS1 CLSTN1 NAA35 PTTG1IP AIG1 CNTLN NUP153 MT-ND2 GBE1 LRCH3 H3-3B ADD1 ST3GAL5 NT5C2 PIGN PKP4 NTRK3 SLTM RIMKLB MTX2 KCNT2 SGCE SH3PXD2A CUL1 ABL1 ITGA1 PLEKHA2 RBM12B LRRFIP2 PHF21A TNKS2 ARHGAP42 FNIP1 CAMSAP2 CHM ARID5B ADNP NRDC RYBP SIPA1L3 COL4A2 SLC44A1 ARHGAP24 SRGAP1 CEMIP CDH11 RPTOR ARHGAP32 USP25 SPIN1 CLEC16A RAB1A SPARC STK39 PTEN RHEB GATAD1 TSPAN9 CADM2 TCF4 TMTC2 DNAAF9 HSD17B4 HIP1 RGS5 TENT2 INVS DCAF6 XKR6 ATXN10 TPR SETBP1 EWSR1 PDE4D SEL1L ZNF292 QTMAN TAF2 UBQLN1 MNAT1 RPS16 HP1BP3 LMBR1 FOXP2 EFHD1 PDE7A CGGBP1 R3HDM1 WDFY3 HES4 WBP1L UMAD1 SLC9A9 CCND3 SAMD4B GALNT7 NRF1 WASF3 GPHN PPHLN1 RBM27 SYNRG CBX5 ZNF800 ATXN7 ATF2 STAT5B TPM1 ARFGEF2 RPL11 TNPO3 NSMCE2 JADE1 C11orf58 MAST4 FNDC3B XPO1 FOXN3 KPNA6 SPAG9 WWTR1 ZFR TRIM13 TRPM7 HYCC2 MPPED2 SOD2 EP400 VPS13D SRSF5 TLK1 CACNA1C DIAPH2 GPBP1 TMEM14B CDH6 RBM6 EPHA3 AP3S1 ARMCX5-GPRASP2 TMBIM6 FAM13C DYNC2I1 RAPGEF4 ATG2B SOS1 FARP1 CWC27 SERF2 CNOT4 YLPM1 ZFYVE16 UGP2 YWHAZ CNOT1 THOC1 STX8 RPAP2 BABAM2 KALRN CDK19 EMSY DKK3 ITGA10 DHX36 CALM2 TBC1D12 EPC2 MORC3 CRBN USP10 STARD9 NLK TLE1 CSNK1E SAMD8 RALGAPB TRPC3 GCLC CDK13 DIDO1 PRMT2 SKI FN1 PIK3CB CEP350 TTC7B PDS5A HNRNPM ZNF248 MRTFA INO80 TMSB4X FBN1 RC3H1 TTC28 ITSN2 SLC2A3 SGCD GALNT11 RIC1 FBXW7 IL1R1 PPP2R3A EIF3H ENDOD1 FOXO1 URGCP RAB14 ARMCX4 CCAR1 RPL10 TRIO NEBL TNKS TMCC1 VPS54 LRP1 SREBF2 CNOT2 RFFL SLC6A12 DENND2A A2M APBB2 PIK3R1 COLEC12 FCHSD2 DIP2A TRIM37 KIAA1958 FIGN CST3 ALG13 KTN1 AVL9 SMG1 NF1 TET2 DNAJC1 TDRD3 HMGB1 TMEM59 G3BP1 RBM33 CLASP1 ATG10 AGFG1 SPEN MT-ND3 KDM2A DGKB FRMD6 CHLSN MAP4K4 SESN3 TAB2 EGFR SS18 CRYBG3 VGLL4 ETFA SUPT3H DOCK9 DTNA TFCP2 TJP1 FGF1 RAPGEF1 ARIH2 YIPF4 CACNA2D1 PDE7B BTBD9 DDHD1 SERINC1 PIP4K2A RELCH MEF2C MT-CO2 STX16 MAN2A1 PAM ARIH1 VPS53 SENP5 ZZEF1 RALGAPA1 SPG11 ZC3H7A FAM133B PACSIN2 PTN ABCA9 OPA1 PLSCR1 GOLPH3 UBR2 RFTN2 ADCY9 PCM1 ZMYM4 KDM4B RNGTT OPTN STAU1 SRGAP2 ATXN1 ECPAS BICRAL THOC2 DNAJA1 STAT2 SHOC1 NCOA1 NUMB FARP2 MARCHF6 NEDD4L PBRM1 SLC19A1 RPL30 ZMIZ1 BACH1 COL18A1 RNF169 TFPI HDAC8 UBE2E1 GALK2 NR2F2 WTAP SMOC2 SRSF3 MTDH DHX9 STT3B STXBP4 SRSF11 APPL2 CDK5RAP2 ESYT2 STAT1 MBNL2 CHST11 YBX3 PIAS1 KIAA0319L PDS5B ANK2 TMBIM4 ATXN7L1 L3MBTL4 GNB1 NAA15 ZNF586 HTT PRKCH COG6 ZSWIM5 BMPR1A FUBP1 MAP4 WASF2 ITM2B STAG1 SCARB2 TBC1D5 DOP1A OSBPL9 FANCC CBR4 ZNF91 ATG7 GAPDH SMYD3 NHS RERG BAZ1A ITSN1 HNRNPU ZNF706 PAWR ANO6 SMC5 AP1G1 BPTF TMEM132C CEP85L RYK LEMD3 EIF3E TLE5 MED13 RNF220 HNRNPC FER TXNIP AKAP10 MAPK1IP1L KIF13A ANKRD10 DLG1 EML4 MT-CYB STAM2 TPM4 UBXN7 NFAT5 OGT SUMF1 ATRX MAP2K6 B4GALT5 CSDE1 ELP4 FSTL1 SUN1 CLASP2 CREM UBA2 SETD3 BTBD7 ABCA8 ANXA5 ACYP2 MSRA CIRSR RPS19 PTPRA N4BP1 NEMF SMARCAD1 SIPA1L2 STXBP3 COL4A4 CUX1 CEP126 PBX3 DDX6 VRK2 LPP ARFIP1 ATP1A2 VPS13A ILKAP MKLN1 RANBP2 GIGYF2 RAB3GAP1 HSP90AB1 TOP2B PRELP DENND4C AHCYL2 RAPH1 LUC7L2 PNISR DARS1 SLC39A11 SNED1 ASXL2 ZDHHC21 PHACTR1 LMBRD1 DYRK1A PPP3CA UBAP1 PPM1L TBX3 CCDC66 PIK3CA FGFR1 PCMTD1 KLF6 TNS3 AGPS CSNK2A1 NFKB1 COPA KIF2A UBE2K KIFAP3 TRPC1 ARID1A KIAA1328 ELF2 MIB1 TTC14 MAGI3 RSRP1 BCL2 DNAH11 FAM168A KLHL24 TSC22D2 MLLT3 PCF11 MT2A AXL SRRM1 TGFBR2 SOX5 ODF2L MAX WDR33 SPART ANKRD36 YWHAE SIK2 ZHX2 PPM1B ARHGEF10 PITPNC1 ZBED5 SRSF4 PUM1 COL5A3 MINDY2 HK1 GAPVD1 BCLAF1 GUCY1A1 DIS3L2 MICU2 GNAS OXR1 TBC1D2B NBEA PRKG1 JAG1 MAP3K4 NIPBL VCL IGF1R PTMA AKAP12 DENND4A FBXL17 ECHDC2 EXOC4 RBMS2 SSBP1 ARF1 RPL28 RAP1GDS1 USP15 CAB39L AHI1 ZNF462 TBCK PPP1R10 KPNA5 TFDP2 ITGAV SMURF2 LDLRAP1 TVP23C YWHAQ PCNX1 DIP2B GNAO1 MAP2K5 PDZD2 ZNF609 SCAMP1 DMXL1 GNAI1 LRPPRC MAP3K13 TSC22D1 TLE4 RAF1 RNF180 BTAF1 KANSL1 ARHGAP6 ENSA AHNAK TRIP11 FTL NHSL2 MT-ND1 UBE2R2 CDC14B SPPL3 STX12 CDK12 PLAC9 PREPL DACH1 TRIP12 PPP6R3 TTC17 SSH2 POLR2J3 ABCA10 MAML3 RHOBTB3 UBAC2 PHF20L1 EFNA5 COP1 RPRD1A TCF7L1 PDE10A ZMYND11 PUM3 SPECC1 GLS MPRIP CPLANE1 LEF1 SLC25A36 PUM2 CECR2 SIK3 EPAS1 EDIL3 TANK TNS1 MYO6 MITF TSC22D3 TRPS1 PPP4R3A HIVEP3 ZNF655 HELZ RO60 CPQ MT-ND5 IRF2 RNF152 PRKAR1A ARHGEF11 FLRT2 SEC62 TRRAP PDZRN3 IFRD1 WDR70 MYO1B ASAP2 RANBP9 RORA MCC NPAS3 BACH2 RPL18 HNRNPH3 TAPT1 DCP2 ZEB2 RTN3 PARVA ARHGEF12 FTO MTSS1 RPS6KB1 HSP90B1 PRKDC ACSL3 SUGT1 SERINC5 RUFY2 DICER1 ABCA6 COL6A2 MTA3 KAZN SLC35F5 NFATC3 TGFBR3 TBL1X PDE3A SH3KBP1 GOLGB1 DDX3X PPP2R5E PRH1 CLOCK USP12 EXOC2 ATE1 SCMH1 AKAP1 ZDHHC17 SPATA6 PCNX4 TMEM87A RFX7 RNF115 TNS2 NOTCH3 BBS9 RSF1 FIP1L1 ATM PPP1R12A HERC4 MT-CO3
Column: 41467_2024_47867_MOESM14_ESM.xlsx-CI-PD_vs_nCI-PD_in28-primerid

Genes (2037): NOL4L GAREM1 ACSL4 ATF7IP2 SETD2 CDK6 CWF19L2 KANSL1 CYFIP1 TCF20 TTC3 MBD2 ZFP36L1 CELF1 BROX DENND6A FYB1 ELF2 PPP6R3 TNRC6A XRN2 TUT7 MIS18BP1 MAD1L1 ARHGEF6 ALPK1 TNKS2 TM6SF1 HDAC9 EIF3H MPRIP GOLM2 DNAJB14 ERC1 HECTD2 FNIP2 FGD3 ATP6V1H ANP32A NAA16 ADIPOR2 SCAF8 KPNA3 NEK1 NBDY ABL1 USP25 ABHD12 AXL ZZEF1 BRD10 STX8 TLK1 KDM2B INPP4A SLC12A6 CYBA NHSL1 SH3KBP1 APPL1 ATF2 SLC35F5 CYRIB APBB1IP PSME4 PSD3 RBM5 AEBP2 TMEM117 BTBD1 NPAS3 ASH1L MS4A6A EWSR1 TMIGD3 ERP44 SFPQ FGD2 USP53 NFIA SCFD1 BLTP3A ATXN2 AP3B1 PRKCA FTO AFF4 CHSY1 SHTN1 PHF20 CUL5 RAPGEF1 HIPK2 ZFAND6 CLCN5 TTC17 ADGRG1 ECPAS ZNF609 DEPTOR SGK1 SMG1 STX6 NUP98 MAN1C1 AFTPH DNAJC5 MARCHF7 PRRC2C SRGAP2 FARS2 PHIP IFNAR1 RNF217 RPS6KA5 SPATA6 DDX5 NIPBL GAB2 CHCHD3 ELP4 INTS10 YAF2 GTF2F2 RPS2 SP100 SEPTIN7 PARP8 AGFG1 CCDC7 ABR SORL1 ATP2C1 GSAP XPO1 RAB6A ATXN7 CHD2 TM9SF3 RSRP1 ARPC3 HSD17B4 XPR1 DMTF1 MARK3 STK4 SYK MPHOSPH8 SRSF4 ARHGEF12 UIMC1 MYCBP2 ARB2A TET2 CSNK1G1 ELMO1 NCOR2 RTN4 ATG4C GGNBP2 VGLL4 PPP4R2 TSC22D2 ZMAT3 P3H2 ARRB2 SLC22A23 CCM2 EPB41L2 SCARB2 HPS3 RAB10 SLC15A2 REV3L RPRD2 SPRED1 ACSL3 RIC1 P4HA1 GSN PIP5K1A ATRN EP400 RPL13 CLIP1 DOCK2 PTPRJ SLC23A2 RNASEH2B ADAR FNBP1 SETX SLC60A2 C9orf72 DENND3 DDX6 GLCCI1 CCDC50 RAB11A COG5 DIP2B PELI1 TMSB4X SETD5 HERC4 PIGN EDA HOOK3 FAM193A CMKLR1 ARSB PRKCH KIF13B RNF111 EPB41 CLK1 LNPEP PIK3CA NAP1L1 ST3GAL1 MYO5A SDK1 RAP1A CTSB ATRX XPO6 ARID2 RAB1A LMBRD1 KIDINS220 CDK19 RNPC3 PREX1 ITSN2 BTBD7 RALGAPB ATF7 PPA2 AP2A2 MARCHF6 MT-CO2 MS4A7 MIA2 C6orf62 SMARCA2 RHOQ RAF1 RPAP2 UGCG ITM2B NIBAN1 GBE1 GARNL3 TANK A2M CYBB HDLBP PDE3B LAIR1 LYST UBR1 KLC1 CBR4 ATF6 RIN3 TMLHE DOCK11 USP22 CARD11 TGFB1 ZNF618 CCNT2 IL18 PAPOLA HMBOX1 CMC1 AVL9 LUC7L IREB2 VPS13D DLEU7 ZFAND3 EIF4G3 USP33 OTULINL KDM4B PARN PPP6R2 HK1 CNTLN JDP2 STAU2 ZNF846 POLR2J3 CCDC93 LCORL PIK3AP1 ZNF438 SLC4A7 NUFIP2 HTRA1 USP3 MT-ND4 REV1 KDM5A ST8SIA4 SEL1L SIL1 ALG13 PTEN ELF1 NCOA7 LRRFIP1 HIBCH INTS6 RALY KHDRBS3 R3HCC1L RANBP9 RNMT LPCAT2 PIK3C2A TBC1D4 ATM EPS8 ARHGEF11 NCOA3 LAPTM5 SMAP1 RAPGEF6 HIPK3 SCMH1 CHST15 CDK17 SMG7 DHRSX STK24 WWP1 PTPN9 PHC3 GPBP1 UBASH3B ARHGAP24 SMAD3 ZNF638 CBFB UPF2 TBC1D1 NUP160 SLCO2B1 GPRIN3 TMEM163 CTNND1 SERGEF PPIP5K2 UBE2W UST RBMX MAP2K5 TAF1D AGO3 SUFU PPIG TRANK1 UBE2E2 SEPTIN6 WSB1 TNPO1 PLCL1 MLXIP FRYL SETD3 SLC9A9 REL STXBP5 MAN1A1 ANKRD44 BMPR2 MDM4 IRF8 CSF3R ZNF451 AP2B1 RAPH1 ATP6V1B2 DSE EYA3 RNF145 ACAP2 CD84 CEP192 PRKAG2 CEPT1 STK32B SAMTOR SF1 NCOR1 BANP HDAC8 MGAT5 PGM5 RNF115 TRIP12 HERC3 TMEM14B CYRIA RBM47 NCKAP5 ARL15 ACTB R3HDM1 SUSD6 KIAA1328 TMEM156 RPS6KA1 NDFIP1 NIN GPR155 EEF1A1 ZFYVE16 SMCHD1 SPTLC2 ATR HECA SIRPA TCF7L2 FOXK2 RPTOR TCF4 SLC38A2 SGK3 MAP3K8 PIKFYVE VPS35L BCKDHB RAB7A DPYD RGS1 SKIL MED13 VMP1 RABEP1 ST6GAL1 MARCHF3 SOS1 TRAPPC8 TNRC6B TGOLN2 NPEPPS KANSL1L MSH3 PIK3C3 HLA-DRB1 RESF1 LSM14A PCED1B USP8 ERC2 COPA HNRNPU ZEB1 SNX29 RHBDF2 ZNF710 SDCCAG8 TPK1 CCNY MTREX RHOT1 GNAQ KLHL6 EML4 FAM177B SCAF11 ALOX5 MOB1B MICOS10 GNAI2 RGL1 NAP1L4 MORF4L1 MITF CCAR1 SAMD12 SPAG9 NCK1 KANTR TRRAP ARID1B MICU1 ATP9B PAG1 KIF2A AIG1 AKT3 ATXN1 MAP4K3 TRIM38 UTRN AAK1 NPL NRDC TSPAN14 CDC73 ARHGEF7 MYO9A RPS28 NRP2 VRK2 RPLP1 LAT2 TLR5 ELL2 ZNF124 RNF150 FAR1 BRWD3 IGSF21 DIP2A C3 PKN2 ZBTB20 ITPKB WDR33 PFKFB3 B4GALT1 TRIO FCGR2A GLS ZC3HAV1 APC ZSWIM6 PTPRM TBC1D9 NFE2L2 MAML2 CAPN7 LCOR RYK CLIP2 LRPPRC NCOA2 PJA2 SYNDIG1 NR3C1 MYSM1 METTL15 CAMSAP2 KCTD12 TBCK RB1CC1 PHTF2 DCTN4 CDC42SE1 ATP10D PUM3 ZNF721 SPEN DDX10 PPARD TPM3 PSMD1 ITCH RCBTB2 NUP214 SLTM ATP13A3 YWHAZ YWHAE LUZP1 ZNF706 CENPP EEIG2 LRRK1 NAV2 NUMB TAF15 GAB3 CPEB4 GON4L UBE2D3 UBE2R2 IMMP2L GPCPD1 VSIG4 GLB1 AMPD3 EP300 MAP3K1 CBFA2T2 TDRD3 SIPA1L1 AMBRA1 EXOC2 SPP1 AOAH LPIN2 USP32 MPZL1 MACROD2 BCAR3 TBL1XR1 SRGAP1 PPHLN1 OPA1 TIAM2 TMEM131 RNF144B TNS3 ABCC4 TRIM33 LARP1 N4BP1 LPP UBE2H KIF16B FRMD4A ZNF652 ZMYM4 WASF2 LUC7L2 HNRNPC MAP3K5 GOLGB1 WWP2 BAZ1A SIPA1L3 MARCHF1 NSD1 PITPNC1 MBTD1 GCC2 ARMH3 BMPR1A CLASP1 SESN1 CYLD EPG5 ARHGAP22 FOXP2 NOTCH2 IPCEF1 PILRA SRGAP2B VAV1 BRWD1 FBXW7 RALGPS2 BBX PTBP3 SETBP1 DEK NFIC MKNK1 ITGB5 LAP3 FNDC3A USP10 IWS1 AKNA CSNK1A1 RANBP2 TNFRSF1B SMC5 TMCC3 PIK3R5 GAB1 HP1BP3 AGO4 OGA CNOT6L MEF2A TMEM245 TTBK2 CSGALNACT1 GSK3B MYOF BNC2 ARFIP1 STK38L ZNRF2 SPECC1 REPS1 PLD1 CSNK2A1 ANKHD1 FTH1 ST6GALNAC3 TENM4 FLI1 YTHDC2 MGA XRN1 SHPRH SAT1 SERPINB6 STX7 DYNC1I2 CCSER2 NABP1 DOCK8 MAPK8 KRCC1 STARD13 IL4R IFI16 CTNNB1 VPS50 SNAP23 CLEC2D ASXL1 PPP3CA MCPH1 SH3RF3 RASGEF1C ABL2 SP3 ZNF106 EEA1 TLE4 CHIC2 UBR2 NSMAF CNTRL SPRED2 USP34 PADI2 VPS45 SRBD1 FMNL3 ATOSA PRPF40A SSBP2 FXR1 ANAPC16 ACTR3 DCAF5 TGFBR2 RSRC2 FBXL5 OSBPL9 ANKFY1 AUH PIP5K1B SHOC1 SOCS6 ANXA4 PLEKHA2 ETV6 RCOR3 RELCH BMP2K PCBP2 MOB1A WAC TRAF3 GOLPH3 RGS10 DST DENND4C USP9X USP24 MSI2 SCFD2 HSP90AA1 MYO1F PPP1CB TRPC4AP ANKH FAF1 PTPN18 MAF TRIM22 URI1 ATE1 SHOC2 HSPH1 SEMA4D ADAM10 PPFIA1 ARPC2 ZFR BAZ2B RAC1 NHLRC2 NCK2 TMOD2 BICD1 HLA-DRA SLA ENTPD1 RAB8B SRGAP2C RIF1 SMURF2 HELZ SERPINB9 GANC RBMS1 CLCN3 HEATR5B TAB2 FUT8 CACNA1D SH2B3 RREB1 MIOS RB1 EEFSEC TMEM260 ARID4A ST3GAL6 LDLRAD4 STX18 NT5C2 LRMDA GPATCH8 ZNF91 MT-ND3 RAB2A PIP4K2A H2AC6 CD74 PDE4B CORO1C PDGFC SEC31A ARAP2 RAB28 GATAD1 TNRC18 DMXL1 TET3 LRCH3 RASAL2 CARD8 ASAP1 AKAP10 CUL1 KDM3A TCF25 DMXL2 CTIF SKAP2 GNB1 CEP350 HCLS1 PTPRE ATP11B UBE2K OSTF1 TASOR2 LCP1 MLLT10 OGT NEMF DOP1A HS2ST1 IKBKB ACIN1 HNMT PBRM1 ATP11A SAMHD1 HAVCR2 EVI5 NUAK1 EXOC6 SIK3 KAT6B FAM228B KMT2A KCNIP1 TTC13 SH3TC1 SDCBP BRAF NPTN TBC1D22A LMBR1 RBM39 IFNAR2 CHST11 UBAC2 GRB2 PLCG2 CSDE1 FAM135A HNRNPR TOP1 PRAM1 SIPA1L2 PAN3 STT3B KLHL5 PPP1R21 DCAF10 STX12 ETV5 SPIRE1 MTMR10 PRDM2 PSPC1 HERPUD1 SMYD3 MSRA WNT2B OXR1 AKAP13 UBN2 ARID1A MAP3K7 CBL VPS41 CD2AP ADPGK SNX6 SAMSN1 DOCK4 PACS2 TIMP2 GAK ACER3 PCMTD1 ME2 PIK3CD DPP8 NLGN4Y BPTF YLPM1 NFATC2 ARHGAP31 MT-CO3 PPP2R5E TCF12 ARRB1 CDC27 POLK HSPA1A RHOA FGFR1OP2 TRAPPC12 TMEM51 TPR TANC1 SNRNP70 CYTH1 ARAP1 RABGAP1L KIAA0319L ANOS1 CNOT2 PPP3CB TM9SF2 SEPTIN2 CWC27 EXT1 PHACTR4 SREBF2 RUBCNL PDSS2 TIGAR MEF2C OSBPL11 TRPS1 GATAD2B CHN2 RIN2 PHF3 UHRF2 STAT5B BIRC6 KCNMA1 PCCA BOD1L1 RBM6 KHDRBS1 POGZ ZDHHC21 VPS54 ATG16L2 MGAT4A PYGL QTMAN TTC7B LONP2 CTNNA1 MIER1 PTPN12 RYBP RUNX1 FAM120A DTNB CEP85L SRPK2 FOXO1 NUMA1 IRAK3 CDK13 SCARB1 LINC02798 SYTL3 USP6NL CLASP2 ZNF644 JAK1 ANKIB1 ABI1 CTSS SLC10A7 CDYL MMP24OS WDR7 BTBD9 EHMT1 PARP9 MVB12B PPP1R12B DNM2 KDM6A NCKAP1L PSMA1 ARHGAP5 TPP2 KMT2E TIAM1 ARHGAP21 ANKS1A UBR3 SAFB SNX13 VPS13C DYNC1H1 ZMYND8 KLF3 ADNP BTAF1 ATP6V0A1 CTSC ARHGAP32 GALNT2 RBBP6 MALT1 KDM7A MGAT1 RAD51B EPC1 ZBTB16 SORT1 SPNS2 GMDS ANKRD17 YPEL2 AGPAT3 DIAPH2 FUBP1 SPPL3 CSF1R PPP2R2A PTPRA FNDC3B GAS6 VAPA PSEN1 CGGBP1 TENT2 CCNH STAMBPL1 ANO10 NLRP1 TTC7A MBP FNBP1L MIB1 CEP128 ZMIZ1 PDCD6IP PLSCR1 ARPC1B GNAI3 WDR26 PTPRC TNPO3 CD53 KLHL24 LPGAT1 SPG11 ZNF654 NGLY1 SH3RF1 SLC7A6 ERCC6L2 TCERG1 HMGB1 PRKCE DTNBP1 RAPGEF2 B2M CDKAL1 CTDSPL2 ADCY7 CREBRF TBCA WDR70 CD4 PDS5A THADA NLK GARRE1 RPS19 MICU3 SUCLG2 MAN1A2 MON2 SP110 RHBDD1 E2F3 CD86 CHD7 DISP1 THRAP3 LY86 PPP3CC CHD6 IL6ST CYB5R4 ITGB1 SMURF1 ITPK1 PPP2R2D ZDHHC14 ZBTB35 PRMT2 PPP4R3A CREBBP ASB3 HEATR5A NFATC3 RBM14 TXNIP ZMYND11 NAIP EHBP1 KATNBL1 ATP8B4 BRD4 ZNF148 STAT1 PLXDC2 EGLN1 EXOC6B ZBTB1 BCL2 DTNA MAP3K3 RAP1GDS1 ROCK1 TIAL1 BIN2 MAML3 PAQR3 HDAC4 WDPCP PELI2 PLCL2 ZFP36L2 LARGE1 SYNRG ADAM17 KLHL2 SSH2 GPHN SLC8A1 SMAD2 PDS5B SUMF1 KCMF1 RBM26 SARAF SUGP2 SESN3 HERC1 UBE2B STIM1 PITPNB TTC19 ATP2A2 MRTFA CLOCK LRRK2 GRK5 CCNI PNISR PIAS1 UBE2F TBC1D5 RPS6KC1 CMIP ZNF516 LHFPL2 TASOR DRAM2 NBAS SMAD4 RBM33 BTRC NAV3 ASCC3 IL17RA LCP2 IRAG2 ASXL2 FGD4 ZNF277 ZNF292 DOCK10 UBE4B BABAM2 PRR14L ARHGAP25 ACYP2 XKR6 MSN NCOA1 ETNK1 PI4KA KIAA0232 HCK SLX4IP FMNL2 MERTK PHF21A SLC38A9 USP9Y RAP1GAP2 DPYSL2 CHFR RALGAPA2 BICRAL RALGAPA1 TTC28 RASSF4 SH3BGRL MT-ATP6 ANO6 ABCA1 MAP3K2 NFKB1 NSMCE2 FOXJ3 WDFY3 UBE2E1 CD58 DNMT3A USP4 EPSTI1 WIPF1 DENND4A HS3ST4 SWAP70 MED12L DIS3L2 FIP1L1 SRGN SFSWAP TYW1 ANKRD36 ZNF718 PCF11 ARL5A NFAT5 AHCYL2 WAPL ULK4 KAT6A CYTH3 ACBD6 TMOD3 RCSD1 SMG6 THOC2 DDX17 GALNT11 SENP5 QSER1 CDK8 PRP4K TBC1D12 AOPEP NFX1 SLC2A5 ARIH1 CRLF3 CIITA FKBP5 DHX9 HEXA NBEA RSF1 NSL1 ACACA CHM STK10 KMT2C GNPTAB PKD2 ZNF33A CAPZA2 SPIDR SLC20A2 CCDC88A RNF169 KCNQ1 FRMD4B CFDP1 PARVG CYTH4 SRSF11 IL10RA ZDHHC17 FTL MGST2 JAK2 MAPK14 TLR2 KTN1 CDC42BPB RASSF2 ARID4B PRRC2B SENP7 ADAM9 MBNL2 ATXN10 LPAR1 PLAGL1 MAGI1 PHF14 RNF149 LYPLAL1 SRRM2 EPC2 MTMR3 PHACTR2 PDXDC1 FAM53B MED13L C12orf75 CACUL1 GAPVD1 SLC1A3 MGMT GLG1 ZNF407 MT-CO1 LRP1 MAN2A1 STIM2 PCNX4 CTTNBP2 FBXL17 KDM4C CHPT1 TRAPPC10 PIBF1 MYH9 ATAD2B P2RY12 PIAS2 EFCAB13 TRPM2 NAA15 KPNA4 UBR5 RAP1B USO1 U2SURP RASA1 ITFG1 OPRM1 CLTC SOAT1 FCGR3A DUSP16 UBE3A NRIP1 RSRC1 MYO1E TAPT1 PRKD3 SGMS1 CKLF ERBIN CD163 FBXW4 FBXO11 KDM2A TRIM44 UBAP1 MKLN1 ATP11C RFX3 BBS9 OSBPL1A FOXO3 GALNT10 PUM2 RNF13 CCDC91 KMT5B MED27 HTT DDX3X AKAP11 ITGAV RPS24 TAOK1 PLA2G4A STAU1 HLA-DMB USP48 TGFBR1 ARHGAP26 OSBPL8 CMTM7 FAM149A FBXO42 BLTP3B WASL TPT1 ZNF280D EML1 FBXL4 UBR4 RNASET2 RNF216 CAMTA1 DNAJC3 SNX27 PARP4 MTAP PARP14 RAD23B ZNF431 RFX7 PRKDC ZNG1E SLC39A10 SNX9 ATG7 TLR1 SPECC1L CHD1 TBC1D2B ARHGAP6 VPS8 PHF20L1 DICER1 RPS6KA2 APOE HNRNPDL HNRNPD PTK2B KCNQ3 USP15 FCHO2 FMN1 UBA6 RC3H1 HECTD1 XPO4 KIF26B TULP4 MFSD1 SBF2 DNAJC1 QKI IFNGR1 PAK2 SIK2 ZFHX3 TLK2 CCND3 MTUS1 XYLT1 CD302 DOCK5 NR3C2 RNF130 CSPP1 ENO4 UBXN4 SLC25A13 GIGYF2 IFNGR2 UBQLN1 UBE2D2 CAB39 DOCK7 ZNF780B RBM25 AFG2A LARP4B EVL ERGIC1 GPR34 SMAP2 CPQ ITPR2 MAP4 UBL3 GAS7 DAAM1 MAX TUBGCP3 NRP1 RNF213 VASH1 DNAJB6 CARMIL1 SNX18 CERT1 STK17A CUL4A BLNK SCAPER MACF1 CELF2 WASHC4 SMARCC1 ARMH4 CPVL VOPP1 ITPR1 R3HDM2 LRRC8C MAPK1 LRRFIP2 PPM1L MT-CYB FEZ2 SUPT3H WDFY4 SLC39A11 RASSF3 WWC2 SP140L TMEM131L POU2F2 PDCD4 RNGTT SCLT1 RTTN MBNL1 RUNX2 GPD2 BHLHE41 GBF1 DISC1 ANKRD12 NDUFA10 STAG1 IGF1R NKTR RICTOR DENND5A GCNT2 VPS13B ITSN1 RNF38 GLDN HERC2 FNBP4 ABHD3 ADD1 MSR1 SENP6 SYT17 DGLUCY TMEM65 LUC7L3 PPP2R5C DYRK1A ITGA9 FAM13B GNG2 PAFAH1B1 SOS2 HNRNPH3 MAPRE2 FAM168A RFFL COTL1 STX16 ZEB2 MBD5 SKI YTHDC1 PTBP2 TRPM7 ARMC8 IQCB1 GRAMD1B CNOT1 RPS6KA3 ETS2 GIT2 TLN2 MTR ZBTB38 APLP2 MICU2 CERS6 ABI2 CNOT4 TBC1D8 MORC3 TFEC BLTP1 CCDC146 ZRANB2 CFLAR PSAP SF3B1 PPP1R12A TMCC1 TRAF3IP3 HUWE1 SLF2 PPM1B DENND1A ARHGAP15 FKBP15 NSD3 DYM ARHGAP18 PMS1 CAST APBA1 APPBP2 GLCE MAP2K1 UBE2G2 CAPZA1 NSRP1 ATP6V1C1 CDC14A MTDH VTI1A SGPP1 SPATA13 PPP4R3B KPNA1 GALK2 FAM133B ZNF518A WDR37 SEM1 PCNX2 WDFY2 PRKCB PNN AUTS2 FRS2 TAOK3 RAB3GAP1 FAR2 APPL2 GALNT1 SNX30 SON MYO9B CREB1 EFR3A RABGEF1 TRAK1 SLC25A37 KDM3B VPS36 PLEKHO1 HLA-E FBXL20 ZNF655 LRBA KCNK13 TBXAS1 CPED1 TFCP2 UGGT2 SACM1L SAMD4A TRA2A DNAJC13 ARFGEF2 KYNU EDEM3 RERE TRIP11 SPIN1 SNX1 AP1B1 GDI2 ATXN7L1 STAG2 NDUFAF6 RBL2 MRPS28 TBC1D15 SND1 SKIC3 ARHGAP35 GOLGA4 HIF1A ELK3 CASK WWOX CTBP2 LARP4 GLUL VSIR GNG7 SLC11A2 SLC11A1 MANBA ANAPC5 TACC1 P2RX7 ACSL1 EXOC4 FBXO34 CLEC16A ATG5 UMAD1 ZDHHC2 ITGAM CRADD FOXP1 CEP170 SRRM1 CAMK2D MARCKS CACNA1A TPCN1 LRCH1 RCOR1 FARP1 GNAS PIK3R1 RUFY3 HNRNPA2B1 PACSIN2 RASA2 CPEB3 MAPKAP1 CD81 ARL8B SPOPL PANK2 APAF1 CDC42 GALNT7 JAZF1 CTTNBP2NL ATP2B1 AGTPBP1 CMSS1 MGLL UBE2E3 UBE3C RGS12 TRAPPC9 DDX60L YEATS2 COMMD1 GPBP1L1 SNX2 MNAT1 FHIT ZNF207 SRSF5 GRK3 JARID2 KPNB1 OGFRL1 CCNL1 DLG1 ATG10 LRRC8D ANKRD13C DDX46 MAGI3 C2CD5 COP1 MCF2L ASPH SLC2A9 CAMK1D CHKA FAM120B FIG4 SECISBP2 RAB31 TTC14 ARHGAP17 AIDA EXOC1 L3MBTL4 IRF2 EPN2 MTF2 IGF2R SRSF7 RLF TRA2B SFMBT2 RBPJ AFF1 EPB41L3 TAF1 PABPC1 ANKRD36C DIP2C SLMAP OSBPL3 IL6R PCM1 TBC1D16 MDM2 NAALADL2 ZNF800 CDC42SE2 HNRNPA3 ASAH1 ARNT CREBL2 PDE7A EIF3A STK3 CAMKMT POU2F1 CHSY3 HIVEP3 FBXW11 MACROH2A1 C1QB CDC14B BDP1 SSH1 DNAAF9 SERTAD2 HYCC2 EMSY TMBIM4 ARID5B HNRNPM DENND11 GRID2 FCHSD2 ABCC5 MBTPS1 NR2C2 PDE8A PAK1 TAF3 ATF7IP TMEM165 ANKUB1 PDXK TANC2 ADK TBCD CX3CR1 PIK3CB PTAR1 GPATCH2L LYN PACS1 TJP1 PRKN FER ST3GAL3 NRF1 WDR44 STRN3 UBXN2B SEC24B IKZF1 LPAR6 MAP3K4 GNA13 ANKRD10 SRGAP3 IL13RA1 GNB4 NPC1 SLC44A1 STRBP XRCC5 FUS ZZZ3 APMAP HSPBAP1 RAB3GAP2 PICALM PHC2 CLEC7A ZCCHC7 CALM2 RABGAP1 UTY BCLAF1 RASSF8 CAPZB FAM13A AGAP1 HNRNPH1 ITGAX SNCA MAP4K4 COA1 PALD1 MARK2 RDX RSBN1L CUL3 DSCAM IL1RAP ACTR2 CUX1 IBTK FCGBP TSNAX KAT2B DHX36 EIF2AK4 USP47 GTF2I PRPF38B ZMYM2 KBTBD12 N4BP2L2 PTK2 STAT3 FOXN3 NEDD4L PCNX1 TAX1BP1 ZMYM6 TBC1D14 CSF2RA ARGLU1 ADAP2 PTGES3 RYR1 ERICH1 SFMBT1 B3GNT5 WNK1 PUM1 BIN1 NCOA6 SEC14L1 ZFC3H1 AGPS PAXBP1 BCAS3 SLC2A13 PHKB TUT4 PEAK1 NEK7 PBX3 EPS15 IRS2 PPP3R1 CPM DCAF6 NUDCD3 DCP2 STXBP3 NF1 TNKS ARFGEF1 MTHFD1L ADAM28 SCIN CCDC144A ARHGAP12 ZXDC RAB12 ZC3H13 OLA1 ROCK2 CPSF6 KIF5B JMJD1C MAP2K4 VPS53 BACH1 AKAP9 SEC63 RPL13A CACNB4 MCCC1 MTSS1 NUCKS1 CDK5RAP2 HECTD4 RASA3 ALCAM STRN PRIM2 ULK2 COMMD10 PTPN2 SS18 LIMS1 ARIH2 PHYKPL UVRAG ZFX CDK12 INVS SNX24 INPP5D RECK DARS1 ANKRD11 FOXN2 BNIP3L MAP4K5 GGA2 ZC3H7A DIDO1 SNX14 CHD9 FNIP1
Column: 41467_2024_47867_MOESM14_ESM.xlsx-CI-PD_vs_nCI-PD_microglia-primerid

Paper: PMC11059185 (part 4 of 6)
